Paper: PMC7057609
Source: Rummagene, which extracts columns of genes from supplementary tables. Genes are given as human symbols even where the study used another organism, and not in the table's order.

Column: 13047_2020_379_MOESM1_ESM.docx-2-Nearest_Gene_hgnc
Caption: Details on genotyping and calling for each cohort were described elsewhere [**1**]  Additional file 1 Supplementary Fig. 1. Manhattan plot for sensitivity meta-analysis of GWAS of hallux valgus, total sample. Supplementary Fig. 2. Tissue expression analysis of 30 general tissues. Supplementary Fig. 3. Tissue expression analysis of 53 specific tissues. Supplementary Table 1. Details on genotyping in each cohort. Supplementary Table 2 (total). Supplementary Table 3 (sensitivity total). Supplementary Table 4 (men). Supplementary Table 5 (women). Supplementary Table 6. The results of gene analysis generated by FUMA. Supplementary Table 7. The results of gene set analysis generated by FUMA
Genes (8): CLCA2, ANKFN1, LILRB4, TSHR, PRMT8, ODF2L, EML2, COL24A1

Column: 13047_2020_379_MOESM1_ESM.docx-4-Nearest_Gene_hgnc
Genes (9): CLCA2, EYS, OPCML, TAFA5, LUZP2, MYO1B, WDR27, DPYS, ARHGEF1
